Gene lists read by software from the paper's tables and supplementary files (Rummagene). Names were converted to human gene symbols, whatever the organism studied; row order is not kept.

Genes (7): EGFR, KSR1, MAP2K1, SOS1, RAF1, LAT, FGFR1
Column: 18_2016_Article_2297.nxml--Component
Caption: Nearly all components of the ERK**1**  Negative feedback phosphorylation of ERK1/2 MAPK pathway componentsEGFRFGFR1SOS1FRS2αLATRaf-1B-RafMEK1KSR1

Paper: PMC5075022
